Source: Rummagene, which extracts columns of genes from supplementary tables. Genes are given as human symbols even where the study used another organism, and not in the table's order.

Genes (19): CAMTA2, DHX29, DIS3, EXOSC1, EXOSC2, EXOSC3, EXOSC4, EXOSC5, EXOSC6, EXOSC7, EXOSC9, MBNL1, MTREX, PABPN1, PIBF1, ST20-MTHFS, THAP2, ZC3H3, ZFC3H1
Column: 41467_2025_61165_MOESM1_ESM.pdf-19-Unnamed_0

Genes (13): HBZ, MT-CO1, MT-CO2, MT-CO3, MT-ND1, PNN, RPL10, RPL13A, RPL14, RPL15, RPL3, RPS23, RPS3
Column: 41467_2025_61165_MOESM1_ESM.pdf-20-HIST1H1C

Genes (13): HBZ, MT-ATP6, MT-CO1, MT-CO2, MT-CO3, MT-ND1, RPL10, RPL13A, RPL14, RPL15, RPL3, RPS23, RPS3
Column: 41467_2025_61165_MOESM1_ESM.pdf-20-HIST1H1C_1

Genes (13): ADNP, ARID1B, ASH1L, CHD2, CHD8, CTNND2, DYRK1A, HDAC5, MECP2, MYT1L, POGZ, PTEN, RELN
Column: 41467_2025_61165_MOESM1_ESM.pdf-24-SETD5_Perturbation_effect

Genes (28): ALCAM, CFAP298, CHD2, CRABP2, DNER, FBXO2, GAL, HDAC5, IGFBP5, MT-ATP6, MT-CO3, MT-ND1, MYL1, NEFL, NEFM, NGFR, PCP4, PPP1R1C, PTGDS, PTH2, PTTG1, RAI14, RPL10, SCN9A, SELENOM, SST, STMN1, TMSB4X
Column: 41467_2025_61165_MOESM1_ESM.pdf-24-MALAT1

Genes (17): B2M, BNIP3, CCL4, CCL5, ENO1, GAPDH, GNLY, GZMB, LDHA, LGALS1, LTB, NCOR2, PGK1, TMSB10, TPI1, VIM, XCL1
Column: 41467_2025_61165_MOESM1_ESM.pdf-26-Unnamed_0

Paper: PMC12215016
